Paper: PMC9929255 (part 1 of 6)
Source: Rummagene, which extracts columns of genes from supplementary tables. Genes are given as human symbols even where the study used another organism, and not in the table's order.

Column: ADVS-10-2203053-s002.xlsx-Table_S7-Table_S7_Regulatory_scores_of_highly_ranked_TFs_from_the_regulatory_network; ADVS-10-2203053-s002.xlsx-Table_S7-Unnamed_1; ADVS-10-2203053-s002.xlsx-Table_S7-Unnamed_2
Caption: log2 fold changes in expression between the POSTEMI‐Small and POSTEMI‐Large sample groups (see Table **S8**)  Supporting Information  Click here for additional data file
Genes (27): STAT3, BAZ2A, RXRA, TFDP1, ZNF804A, BATF, ZBTB40, MBD6, GTF3A, HMGN3, TBX21, RREB1, CREB3L2, SON, PPARG, MYRF, REL, MLXIPL, DOT1L, ZBTB7B, SP1, HMG20B, RARG, THRA, ZNF318, SPEN, ZNF609

Column: ADVS-10-2203053-s006.xlsx-Table_S3-Unnamed_2
Caption: RNA sequencing dataset of the discovery cohort, including 47 AMI‐mac and 20 Ctrl‐mac (Table **S4**)  Supporting Information  Click here for additional data file
Genes (348): PRDX1, VCP, EDF1, THRAP3, FAM135A, ZNF213, GNE, TMEM59, GMPPA, SF3B5, BRMS1, MPRIP, TIMM17B, PSMD7, TMCO1, PSMB2, CLTB, SLC10A3, AP3S1, TBCA, PPP1R11, MIEN1, RPS19BP1, BICD2, TMEM205, R3HDM4, BROX, CCDC124, EGFL7, MAP3K14, RBM42, CAMTA1, UBAP2, PSMD3, MTMR6, ZNHIT3, MED19, PSMB3, MUL1, TAOK2, TPRN, XPO7, C1orf54, BET1, PSMA7, YWHAB, ZNF471, GLUD2, TRAPPC4, CIPC, GBF1, SEM1, PTRH1, KLHL15, SPTBN1, URM1, TRERF1, ANAPC11, PEX1, PACC1, TUSC2, OTULIN, PSMD4, SUMO1, WDR35, GTF3C1, POLR2C, PSMA3, RAB5IF, ZFP69B, PSENEN, SYNJ1, PSMC6, OCRL, NOSIP, CSNK2B, PSMG1, RAPH1, B3GAT3, GABARAPL2, DOCK10, SEC61B, IER3IP1, ARL8A, PDAP1, CIAO2B, SSR2, GTF2I, OSER1, TAB2, TAF3, SQOR, NDUFB4, CARS1, ZNF254, CEP250, LSM10, PLEKHA5, BBIP1, ARL6IP5, SOD1, SLC35B1, LYSET, DAD1, HEATR5B, ATG4A, PAIP2, HERC2, SNRNP200, PLXND1, SDHAF2, TMSB10, PPP1R12B, CBL, CD63, PRDM4, ZNF888, NUP133, CEP192, POLR2M, EIF3G, TMX1, PTGES3, HAGH, PSMD9, SEC61G, TTC9C, SDF2, DGUOK, ADNP, PPP4C, ZNF510, SRP14, MED31, ZNF528, COPS5, PAXIP1, MYL12B, YEATS2, DYNLRB1, APAF1, PSMA4, HTT, BSDC1, MRPL52, ISY1, GUK1, NSFL1C, ABCC10, SSR4, FAM174C, SLC33A1, BSG, PSMC5, PSMA1, CMPK1, SKP1, PCNT, RTRAF, LSM6, CLTC, SLC66A3, CSTF1, SDF2L1, COMMD1, NELFE, ERI3, PSMB1, RWDD1, TMEM70, ZNF282, ANXA5, RPS6KB2, DYNC1I1, MCRIP1, WASHC5, OST4, PRPF8, ELOF1, ZMIZ1, TFG, NAA20, UFD1, RAD50, TMED4, TIMM8B, PSMC3, COX7A2L, PSMC2, KXD1, PSMD11, UBL5, HSBP1, BTBD9, TSG101, RAD23A, NUMA1, INTS1, C2CD3, PLRG1, RNF7, PSMC1, POMP, ANAPC10, RFX7, RTL8C, HDAC6, SAP18, GADD45GIP1, PDCD2, PSMB7, PRRC2A, VPS33A, GHITM, HINT1, TYROBP, POLR2J, COPS9, SLC25A11, PSMD1, NUBP2, MRFAP1, SAT2, PRDX5, SNED1, MYH9, TMEM9B, PTPRM, RSBN1L, GTF2H5, LEMD3, COA3, NENF, BTBD8, HCFC1, TRAPPC3, PRR13, ZBED4, PSMC4, GTF3C3, ANTKMT, JTB, DENND6A, CYB561D2, FNTA, PARVB, ALG5, PSMA5, SNF8, SERF2, DNAJC30, NBDY, COA8, CHMP2A, SAFB, TTYH3, ENY2, ARHGAP26, OSTC, RASA2, LSM7, APPL1, CREB3L2, ZNF619, SFI1, DNMT1, NGDN, PPP6C, PSMD8, RSL24D1, SMIM10L1, GLA, CCNC, NKAPL, HSD17B12, EIF3H, PSMB4, KTI12, CNTRL, STMP1, NOMO2, TXNL1, PI4KA, THG1L, ZNF721, HDAC8, KIAA1958, RPS10, PDCD6, MRPS18A, ARF1, TUSC1, PHF6, SLC24A1, C8orf76, ARPC1A, KANSL2, ATP6V0E1, MED11, PFN1, PSMB6, TMEM18, MRPS2, UBAC2, EMILIN2, NDUFA11, MOV10, FXYD5, PSMD14, TMEM208, POLR2F, OAZ1, SSNA1, PDPK1, BRK1, NAXE, RER1, IGSF10, MRGBP, COP1, ZNF572, RDH14, ROMO1, ZNF107, ADRM1, PSMD13, SCNM1, YIF1A, UQCR11, NDUFAF3, TSEN15, CHCHD1, PSMB5, TRAM2, PSMD6, UBE2A, MTCL2, EMC7, EIF2B4, POLR1D, SYNE1, PSMD2, SLC4A7, LSM12, IGF2R, CNPY2, FAM174A, PSMA2

Column: ADVS-10-2203053-s006.xlsx-Table_S3-Unnamed_3
Caption: RNA sequencing dataset of the discovery cohort, including 47 AMI‐mac and 20 Ctrl‐mac (Table **S4**)  Supporting Information  Click here for additional data file
Genes (575): ZXDC, MRPS9, COPRS, SUPT5H, RBX1, ATP5MJ, RPL23, COX7A2, CNOT7, HSPA14, CLCN6, SDHB, STUB1, RPL14, HIGD2A, RPS25, GET1, COX6B1, ELOVL1, TMEM14B, DOCK9, CENPX, MPV17, WWP2, TFB1M, ORMDL2, NCOR2, MYL6, NDUFA5, RMDN1, COX4I1, UQCR10, ERAL1, FAM3A, ZNG1A, RPL21, TMEM181, SRA1, RPL22, DNM2, GPR107, ZNF154, FBXO11, ORC5, CELSR1, CSTF2T, RPH3AL, ATP5MC2, LRRC23, RPS13, NSA2, RPL28, UQCRQ, EIF1AY, SRGAP2B, PPCS, RPL4, THOC7, MLST8, NDUFS5, SUCLG1, ZFPL1, VCF2, RPL26L1, CCNK, DRG1, RPS27A, RPL10A, MYG1, SNX17, MRPL58, UPF1, RPL37A, RPL7, EVC, TOMM7, TXLNG, CYC1, TMEM134, RPS8, RPS27, STIM1, PIP5K1C, PTPN23, RPL19, DNPH1, FIS1, PPP6R1, RPS24, COMMD4, TMED3, SMG6, RPL13, FKBP14, APRT, ABCC4, NDUFS3, APOC1, MCTS1, ALG1, KDM5C, TRIO, SHMT2, TRAPPC2B, MGMT, RPS4Y1, RPL8, DEAF1, TMEM186, RPL35, MLLT1, NDUFA9, UBXN6, PPP1R7, MRPS31, COMMD6, RPS4X, TXN2, NDUFS2, IFI27, BRPF3, ATP5PD, FKBP7, VPS4B, ZNF790, ATPAF2, ARID3B, KDM2A, BBLN, COPS3, PPIA, MRPL9, FAU, EMC8, PCNX4, F8A1, GPATCH1, MRPL27, ZNF532, PMS2, GRHPR, SMIM20, MRPL12, RPL38, ADPRM, TMEM203, RPL27, CERS6, FUNDC2, RPL12, LAMTOR2, IP6K1, NABP2, AGAP2, TLE3, MT-CYB, RPL23A, SLC25A5, NHP2, ZKSCAN2, UQCC3, UBAP2L, USP35, RPL29, MTHFR, MBD6, RBM3, SLC25A3, PHPT1, ZNF32, ATP5MK, TATDN1, ATP5PB, RPL11, MT-CO3, DECR1, UQCRFS1, MRPL20, SNRPE, PPA2, SETD9, ZNF317, ATP5PO, WIZ, SMIM26, NDUFB2, PGS1, NDUFAF8, HDDC2, MRPL35, NDUFS7, POP4, NDUFB8, MZT2B, PNKP, NDUFS6, ZNF699, CLNS1A, RPL7A, CRKL, BRD1, ALG3, RPS19, TOP3B, PRKCE, SLC39A4, LOC102724159, PHF8, MLF2, RPL27A, EEF1AKMT1, TMA7, MAPK8IP3, PRPF31, SNRPD2, SUPT3H, NSMCE1, MRPL13, DENND4B, EEF1B2, TRAK1, ZNF79, IDH3G, EIF3L, GAPDH, RPS11, MDH2, SKIC8, ZNF514, CABIN1, CFL1, RPL37, PPP1CA, MRPS33, PSMD10, RPL30, PRDX4, LSM4, MT-ND5, GSS, GEMIN7, POLR3K, ATP6V1F, GEMIN6, NDUFA13, ITPA, ECI1, RAD54L2, CD151, NAA38, LRRC75B, BANF1, SDHAF3, TET3, COPZ1, KDM4C, HSPB1, PEX7, MRPS34, NBPF8, AGA, ZBTB39, MBTPS1, UXT, ATP5MG, SLC7A6, ZDHHC24, ANKFY1, SPAG7, BCL2L12, FAM162A, MT-ND3, RPS3, TBC1D9B, RPS7, UROD, DCTN3, EDC4, MRPL51, DPH5, RPL36AL, ZNF687, UBA52, MIGA2, MED13L, DGKD, PTK2B, NDUFB11, TXNDC17, AK2, ATP5PF, COA1, DUSP23, POLR2A, GOT1, TACO1, ARPC4, ODC1, DHX32, ECHS1, VPS29, SDHD, CWC15, AP2B1, VPS25, APEX1, OSBP, ARHGEF11, C19orf53, MTMR10, DHRS7B, SPCS1, EIF2B2, PLEC, RPS15, TOP3A, FAHD1, RPS3A, UBA1, ATP5MC1, SEC22A, DARS1, TEP1, CWC25, ZDHHC8, POLR2G, AASDH, RPS14, ALKBH3, RPL9, NDUFA2, TXLNA, DPAGT1, RPS26, RPS15A, PPIE, PHB1, ATF7, PYURF, FKBP3, NDUFA6, PREB, RBIS, RACK1, NDUFB3, BTF3, RPS23, FRG1, RPL6, COX6A1, FAM193B, NUDT2, C15orf61, NAP1L1, PPIH, IFFO2, PHB2, ELP5, ENO1, RPS16, GMFG, ZSWIM8, NDUFA1, UEVLD, COX7C, RPS21, FAM204A, XYLT1, FAM234B, STOML2, ZNF667, HDDC3, PIN1, POP7, POLE4, ANAPC15, C1orf174, APOE, PIAS3, RPL26, RPL5, MSN, RPLP2, UBN1, OCIAD1, RPS20, MRPL2, FARS2, ACIN1, HDAC4, MAML1, TMEM14C, RPL31, HTRA2, PRKAA1, MGAT5, TRMT112, RRBP1, SWI5, GPI, EEF1A1, SLC19A2, RPL35A, HIKESHI, MRPL33, YBX1, CCDC25, MRPS15, TPI1, SEMA3C, COX8A, AFAP1, MAP3K7, FTCDNL1, C18orf21, SLX9, KDM5D, NDUFA8, VDAC3, COPS7A, PSME3IP1, GNS, SMCR8, C1orf35, TMEM256, GLYR1, PSMG3, MT-ND4, MRPL11, RPS6, CLPTM1L, ASB7, DGAT1, RPL15, ATP6V0B, RPL18A, TPRKB, MDM4, FBL, SLIRP, NDUFAB1, RPS9, CHCHD5, RPLP1, PLEKHM1, SUPT20H, LEMD2, PRDX2, NDUFS4, RAD1, FAM53C, TSN, UFC1, RPL36, MRPS18B, TNRC18, RREB1, GNPAT, RPL10, TMEM147, RPS12, ATP5MF, RIPK1, MBD1, SVIP, TSFM, ZNF646, RNF213, NDUFB7, HYI, MRPS23, RPL24, BUD13, TWF2, LSM3, ARPC1B, DNAJC5, AGRN, COX6C, EIF3E, EEF1D, COX7B, SLC67A2, CHCHD2, RPL34, MT-CO2, NDUFA3, ATP5ME, RNASEH2C, NACA, MRPS7, CDC37L1, CC2D1B, APOM, UQCRB, COX5A, ARHGEF18, DNAH1, RNF111, LAGE3, UQCRH, YIPF2, RPS18, RPSA, COXFA4, KIFC3, MRPL34, DYNC2LI1, RPS2, ATXN2L, MT-CO1, RPS28, MT-ATP6, SRP9, ZNF160, MYO9B, MBD3, SCOC, NUTF2, POLR2I, MRPL48, GYG1, SCML1, RUBCN, DRAP1, SETDB1, ATP5F1C, TYK2, RPL18, GFUS, EPC2, EIF3D, LSM2, LSM5, PRDX3, MEA1, RPL13A, EHBP1L1, PFDN1, RPS5, ARID1B, UQCC2, RPLP0, SLC41A3, INTS6L, RPL32, MRPS21, NDUFB5, WDR18, MIX23, ERH, WIPF2, RPS29, RPL39, PRDM2, WIPF1, LDHB, TMOD3, LAMA1, RPL3, HACD1, SH3RF1, PARK7, HAX1, DCTN1, KCTD20, ZBTB40, BCAP31, ZFP41, DGKQ, TMEM141, MICOS13, ELAC1, CCNB1IP1, EIF3K

Column: ADVS-10-2203053-s006.xlsx-Table_S3-Unnamed_4
Caption: RNA sequencing dataset of the discovery cohort, including 47 AMI‐mac and 20 Ctrl‐mac (Table **S4**)  Supporting Information  Click here for additional data file
Genes (1914): EFNA4, TEC, CEP131, SRSF1, SRSF4, DYRK3, PKNOX1, B4GALT5, GAB1, LRATD2, AGBL5, ZNF345, NCBP2, FECH, ZNF112, CHCHD4, ZNF821, ZZEF1, ADCK5, ZNF846, NR3C2, NUDT16, SCAMP4, LIN7C, C1orf52, SDC4, ZNF816, MIF4GD, DCAF13, FCGR1A, TBL3, TNFRSF8, DYRK4, MCOLN1, RNF141, ACSM5, C20orf96, FLYWCH1, SLC7A5, POLR3G, TMEM170B, EIF3B, RPS17, BAG2, ORC3, PTCH2, TAMM41, RNASE2, PROCA1, TMEM52B, SH2B3, CACTIN, DBP, PLOD3, DISC1, RHOU, SGMS1, FAM78A, EVI2A, DIMT1, TTC7A, SLC25A13, RGS3, ZBTB34, VCPKMT, ZMYM6, PGRMC2, SLC38A6, CEBPZ, PCYOX1, ELMO1, KLHDC1, UTP11, MTO1, APBB1IP, UBXN8, CORO1A, ATAD3A, ARL10, PREP, MLLT3, SEC23B, XRRA1, PPP3R1, COPB1, LRRC27, PORCN, KLHL30, VSIG4, C1orf162, RFT1, PLPP7, ZFP14, AHCY, NUP42, AKIRIN2, PLK3, MXD4, EOGT, PFDN2, ARMC1, SLC39A14, YRDC, NFIL3, PIM3, ZNF616, MCOLN3, LRRC59, HSPA2, SNTA1, ADAMTS2, SRD5A1, MAST3, ARHGAP20, KALRN, PDSS1, TXK, EDEM2, HSPA4, CLEC2D, CAPN1, FNBP4, LYL1, GNB4, FAM222B, NOA1, PLAA, MAPK1IP1L, SENP3, GRB2, FOXJ2, UBASH3B, DCAF1, SLC49A4, TRIM32, RAB42, UBE2J2, HAUS3, DDIT4L, TMEM175, BRAT1, DIS3L, DHX15, SLC12A5, SLC37A4, POMGNT1, RUVBL1, EPOR, DEF6, SHROOM1, TLR8, ZNF700, SIRPA, POLDIP2, REEP4, ELOVL6, ZNF704, EYA3, ABR, FRAT2, UBE3A, SPRYD7, CHTF8, KLHDC2, ZNF503, MIMS2, CBX1, NKRF, CHST13, DOK3, GUSB, CNPY4, GOLGA8N, PRKAG2, MTMR3, MOAP1, LGI2, DAZAP1, CTBP1, ANP32A, DCUN1D4, CLEC6A, CC2D2A, DCP1B, DNASE1, PSD3, TFB2M, PYCR3, TIMM23B, TARS1, KLF2, CSRNP2, LARP1B, MMP15, DNAAF10, ZSWIM1, ZNRD2, HK1, TNK2, FAM120B, MRPS12, TAX1BP1, MAP3K21, MAP2K5, GPR162, IFT56, HIVEP2, RPAP2, ZBTB12, METTL2B, TSHZ3, XPNPEP1, AIMP2, ST3GAL6, RIN3, TRMT61A, ZNF599, DTNB, SWT1, SLC36A1, RNF217, CASP7, C5AR2, CIROZ, ZBED3, DENND6B, IDH3A, TAPT1, PDIA3, ZNF396, MFSD1, BTN3A1, THAP1, SF3B2, SLC52A2, DUS3L, SFXN5, YARS1, UBA7, LSM8, SHISA5, NATD1, ABCG4, PLEKHA7, ID3, UAP1, TRMT10A, MICAL1, MTRF1L, JPH4, PIGX, PYGB, KIAA1671, CLN6, LILRA1, PRKAR2B, KPNA4, MED15, BBS4, ZNF467, INTS4, MSTO1, TMEM39A, GOLGA8A, SUFU, SLC35E1, TIMM17A, RPP14, PPP2R5C, TRIQK, ARHGAP9, BCL2L1, TANGO6, CCR7, TANGO2, EPAS1, C3orf18, ZNF75D, STK17B, PGAP3, ERVK3-1, HNRNPA0, MAP2K3, KLF4, ACTR3, CDK18, SIGLEC7, FBLIM1, LMO2, GFRA2, TOPORS, ZNF606, SMAD4, MRPL17, JAG1, LYPLA2, ZNF281, CDK14, GPR34, DPP4, NOP16, GDE1, TBC1D2, SATB2, SLX4IP, SPIN4, CAPS2, VCAM1, CELSR2, MRPL30, C2CD5, EXOSC7, TBCK, CDS1, AMZ1, EXOSC2, SPAG16, SREK1, CD22, KAT7, PRR14, SMARCA1, RIDA, SKI, ZNF251, CALR, SSR1, FAM114A1, TFEB, CCT5, SFPQ, SLC26A6, OSBPL1A, CCDC71L, PARP11, MROH6, USP19, TIMP2, MTM1, PIK3IP1, DHTKD1, NME6, WDR44, AGK, ETFRF1, LNX2, VEZF1, LOC102724250, TBL1XR1, ALK, PTGR2, DRG2, COX16, RIOX1, NAA15, HECTD3, BBS2, ATG4C, UTP25, SAMD10, POMT1, RAB29, DELE1, MAPK3, PPRC1, DNAJC11, ZNF512, AIMP1, RBM19, ZNF275, ZZZ3, CHST12, PSME3, HBP1, ZFP64, SLC35F5, TEX264, ZNF577, THBS3, EXOC7, MCMBP, FTSJ3, NBR1, PRPF40B, FAM117B, BCCIP, ZNF276, MTRES1, TOMM34, DAB2IP, PIP4P1, WIPI1, ALKBH6, ADAM9, PPM1K, SFMBT1, PRELID3B, SLU7, FAM219B, MICALL2, ARHGAP27, ATP10A, COLEC12, PCED1B, NCOA4, NOL6, ANKRD11, FEM1A, STEEP1, CNRIP1, VPS16, SAMD4A, CACFD1, PNPLA3, CATSPERG, BBC3, EEPD1, CTSC, NIPA2, ZNF383, NEU1, ULK1, USP13, NUP35, SPIN1, ELAVL1, CCDC22, GPRASP3, ATP6V0D2, SEMA4F, NOTCH1, MCFD2, DAB2, NIP7, TASL, CFLAR, CRELD2, LAIR1, SET, P2RY11, SORBS3, APTX, MOB4, TICAM1, FADS2, SEMA4B, DRC4, BTD, LPIN2, HBS1L, TNFRSF1A, CDKN1B, TFAP4, ANKZF1, OSBPL7, ACE, CELF2, PPP1R3B, CDC42, BTK, DHX37, C17orf58, RBMXL1, CDKL5, LTBP4, XKR8, RAB31, CCDC107, DGKA, STRADB, GAB3, MARK2, NFIA, ZNF593, DPEP2, UBQLN1, HAAO, PLEKHA1, FBXL8, SEPTIN10, THUMPD1, DTWD2, NR1H3, ZNF589, RNF170, HS3ST1, ZNF845, PITHD1, CXCR2, PYROXD1, TSEN2, FHIP1B, MCUR1, WDR46, ELL2, IFT74, PELI2, ARHGAP45, TK2, HNRNPH1, WLS, NOXA1, IPPK, MINPP1, FCHSD1, PLD1, BST2, CACNB1, TEX30, MSRB2, RNPEPL1, FN3K, TOR1AIP1, DMAC2L, TIPIN, C1GALT1C1, EIF2S1, CARD8, INF2, XBP1, CSF1R, PCMTD1, RPGR, RMC1, ATG101, SRR, GTF2F1, MRPS35, ZNF780A, C2orf68, C11orf68, ABI2, HMGXB4, HSPA8, FIZ1, CCSER1, SPRY1, SMARCD2, FMO5, CNOT9, SNX11, HS3ST2, ZNF555, RIPK2, CEP97, RAB5C, MAPK9, ZNF575, MIER3, NOM1, CNOT8, AGTPBP1, MAP3K7CL, FAF2, NOL10, VPS26C, RSPRY1, CRBN, SIPA1, IFRD2, IMPDH1, PIK3CD, TIFA, ANKRD1, RNF44, NOD1, SSPN, MR1, ESYT1, ZC3HC1, GUCY1B1, BMAL1, GLUD1, CHD2, SPPL3, CARF, NOL7, ZNF260, MORN1, RHOT1, CASP3, DNM3, AP2A2, NPL, NIFK, EPS8L2, ZNF416, CEPT1, HNRNPA1, ALG12, SLCO4A1, CYB5R2, GNPNAT1, SMAP1, GLT1D1, RCBTB2, RHOB, MTSS1, RABGGTB, IWS1, CCNG1, SDCCAG8, YKT6, ARVCF, MADD, MAPKAPK2, DOLPP1, DHCR7, PCSK4, USP12, PARN, SLC35E2B, TBX19, TSC22D1, NLE1, RPS6KA3, ZC3H6, TAP2, KRABD5, TMUB2, PPT2, MMD, TSC22D3, GPSM1, THAP6, PDCD11, SLC11A1, FEM1C, MED25, FAXDC2, RRP36, GNPDA2, CTPS2, PTPN21, ELF2, ZFYVE28, SLC38A7, ACD, SLC35A3, TGFBR1, EGLN1, MACC1, SEC61A2, JAZF1, CCT4, NHS, KDM1A, TNFSF13, PPM1H, SEC13, GLT8D1, ANKRD42, LRRC37A2, HLCS, METTL3, PDE12, AAGAB, MRPL42, MPV17L2, ABHD15, ADORA2B, WDR4, GEMIN5, KIAA1328, IPO13, HAUS2, SPIRE2, WDR37, SLC46A2, TBC1D12, HTRA1, ZNF322, PLA2G12A, PIPOX, TBC1D30, RECK, FOXN3, ARL6IP1, KHDRBS3, TSGA10, GPR155, PWP1, ANKMY2, USP16, SAMHD1, ZNF562, ICAM2, TRUB2, PYGL, TOMM22, FAS, DNTTIP2, NDEL1, ASB8, TIMM22, MICALL1, SETMAR, MYC, HDGFL3, PUSL1, ZC2HC1A, FNDC10, BRD3OS, ACVR2B, FOXP1, GTPBP4, CHST11, ZNHIT6, BAHCC1, COQ8B, TM6SF1, GRSF1, FUCA2, ZSCAN18, OLFM2, ACADS, NOCT, KLHL5, TTC21A, MANSC4, PRPF3, MBP, RAB11B, SFXN1, NBPF3, LRRC42, HPS6, NANOS1, PEX5, COX17, C22orf39, CD163, BBS5, SPTSSA, QSOX2, PDF, EXD2, ADGRL1, S100A9, PHF23, SURF6, SLC22A5, DCAF17, CD53, THOC1, ADAMTSL4, SLC12A9, CDC5L, CFAP20, TRPV4, PABPC1L, NMNAT1, RTCB, ARHGAP12, SF1, STK32C, P3H1, WDR48, ZNF585A, QRICH1, MED20, DHX30, ELOVL5, ARHGAP6, BBS12, YARS2, DPYD, TPM1, SERINC1, SNRPF, MACROH2A1, CLGN, ANG, PLEKHM3, TNRC6C, PKN1, ABHD17A, SLC35E4, FTSJ1, UNC45A, HDAC2, UBQLN4, MS4A4A, MTCH1, CCNL2, RASAL3, DYRK1B, IDH1, CMBL, FRS3, CTNNB1, NOC2L, DDAH2, MARCHF8, ZFP90, DNAJA3, MTHFD2L, BLMH, RNF13, RNF20, MRPL19, PPP1R1A, GPR137C, SETDB2, LPIN3, CRACR2B, KDM2B, TNS1, GPATCH4, FOS, AKIRIN1, ZNF652, ATP6V0A1, UBALD1, PIK3R1, NFYA, RPL36A, DDX49, C8orf33, CCT6B, SNX1, GNB1L, PAM16, MBNL2, LIN7A, ZC3H8, ZNF519, LETM1, THOC5, GFOD2, GCA, DHX16, FABP3, SOX12, PER3, SLC25A12, USP38, KCNAB1, EMD, DOCK6, RNASEH1, CYBRD1, JAGN1, UNC80, SIMC1, DDX52, RPTOR, TCP1, TRMT13, G0S2, DNASE1L1, ARFRP1, MREG, SPOP, CMTM7, CDR2L, EXOG, PEX2, ZNF703, NHLRC3, POLL, SRGAP3, USP27X, NUP93, BEND3, SNX18, SLC16A1, SLC25A42, USP30, CPNE8, PRORP, GRAMD1B, CDH23, TAB1, UAP1L1, ANAPC4, RSKR, SLC7A7, GABPB1, KLHL13, GNL3, TMEM273, BMI1, SIGLEC10, NAGA, CNDP2, RXRA, FAM53B, ADORA1, TIMCC, ATAT1, ASIP, SUPV3L1, TFIP11, TIMM10B, RRN3, DDX42, RAP2B, STX6, SERPING1, ARHGAP18, SH2B1, FES, FCHO2, MEX3B, NUP214, DEPTOR, HRH1, SLC2A11, TRAF1, GSPT1, PTPN18, ZNF232, CUEDC1, TENT2, SF3A3, VAMP4, RBM4B, SEPTIN3, RNF135, RUFY3, HSPA4L, SBNO2, CRYL1, SLC22A23, TDG, PRKCH, OLFML2B, ACOT11, SNX29, DPM2, EID1, GANAB, RTL10, CNOT2, GLCCI1, CDK7, UBAP1, MAP3K12, BYSL, NPEPL1, PRPF6, RAD17, DNAL4, PEA15, IRGQ, DHRS1, GSDMB, PARP15, PLEKHA2, TCHP, BRD2, ZFYVE21, TLK2, PRPF38B, HS1BP3, TM7SF3, TXLNB, ARRB2, IRS2, PRRT3, KBTBD8, TMEM80, MCEE, CEBPE, DCLRE1B, HK2, ARIH1, TRIM2, ABHD5, MAPK8, PPP4R2, TPD52L2, POLR2B, AP4M1, RETREG3, SNX30, CALM2, LETM2, NAT1, CEBPB, TRDMT1, COL4A2, KRT10, SRPK2, NIPSNAP3B, GNAQ, FBXO22, RALGPS1, ZNF83, ROR1, GTF2E1, CDK19, RECQL5, MTRF1, BLOC1S4, EMC10, SLC43A3, SPTBN5, ORMDL3, MROH1, FUT4, GRAMD4, ABL1, TSLIG3A, HARS1, SOX4, NIPSNAP2, ENG, INPP1, SRP72, AMIGO2, ABCC5, RIPK3, ANKS1A, DDX51, NAV1, LRSAM1, ERCC3, RPRD1A, PLCL1, TASP1, DPM1, NFATC2IP, MAPK14, PEX11G, TMEM144, PDIA6, UTP3, TCERG1, ZNF362, DCAF5, VAMP2, MAGT1, NCK2, THAP8, HLA-E, EXT2, GCHFR, ZNF250, SIRT3, SLFN11, LYRM2, MANEA, HGS, GREB1, TDRD3, SLC25A10, MTREX, SEPTIN11, JMJD6, IL10, TAF5L, MPPE1, SLC25A33, APBB3, MST1, MANSC1, CLCN7, NEK1, PHLPP2, YPEL3, CANX, METTL9, MACROH2A2, CMTM6, PCIF1, NRROS, DRAM2, CCNDBP1, KPNB1, POLR1C, CCL3L1, GOLGA5, RAB7A, CD72, BBS10, C1QB, ZKSCAN3, NDFIP2, RND3, CNP, RANBP1, C2orf76, PLCL2, PIK3R6, TTC31, OCEL1, CTDSP1, KCTD7, ATP6V0A2, CHMP7, SLC2A13, PTPRU, ARMC6, ZFAND2B, COL18A1, MAS1, KANK2, IER5L, RPF2, PSMD12, MTF1, ATG2A, TSC2, TIMM8A, PTS, IKBKE, NUP88, ZNF844, ADRB2, RAP1A, USP21, ZSWIM9, POFUT1, MLXIP, CABLES1, MELTF, PRKACA, EXOSC4, HRAS, RIMOC1, EIF4E, EPS15, TBC1D8B, ZFYVE26, C8orf82, ADH5, EDA, TRAPPC13, METAP1D, ZRANB1, PTPRE, XPO5, ENTPD5, NPHP3, CLSTN1, STARD3, PISD, SLC45A4, ALOX5AP, ZNF212, ZNF792, SNX21, DDX1, RASGRP2, ZNF181, UTS2, CEP44, SLC35D1, GRIPAP1, CCL13, NPM3, KCNK6, TPCN1, FASTKD2, GPRIN1, AFG2B, RBKS, GAS2L1, BNC2, PLAUR, PTGFRN, MSANTD3, CKAP4, HYCC1, AK4, TMEM263, SNRPD1, SASH3, MRPL4, SLC27A4, SLC68A1, MOB3A, RASSF5, ALDH1B1, OGFOD1, FPGT, ENOPH1, SRP54, RHOBTB1, ZNF717, SRPK1, SMARCA4, WDR43, CNNM2, CD9, ANXA9, GMEB1, RGS9, TFDP2, S1PR1, PI4K2B, CD86, RAI1, ZNF624, POLR3D, CDKN1C, ING4, CYP2S1, BTG1, CHML, PDE1B, ILKAP, TELO2, VPS8, MRPS26, SNX24, SPNS1, SOCS1, ZNF205, TMEM63C, RCN3, BBS9, PHACTR4, CRYBG1, IRF1, TSPYL4, STAU2, INAFM2, PEAK3, FMNL1, ADSL, RTL6, FBXO31, PHLDB1, SUCLG2, OPRL1, PARP3, OMA1, NDUFAF4, GLCE, PDIA4, MAFF, ATG16L2, UBP1, ZNF35, ST3GAL4, CCDC163, PES1, SMPD2, CAAP1, TMEM234, METAP2, KCNN4, RDH12, CPE, NSUN2, PMP22, SAP30BP, GTF2H2, PDP1, PNMA8A, HCLS1, OS9, TPBGL, ARNT, FAM120AOS, P2RX1, AP1S3, KPNA1, WDR55, S100PBP, HUS1, RITA1, SPPL2B, SLC16A5, RCOR3, HSP90B1, WAS, FBXL6, ARL1, EXOC3, CIRSR, DEPP1, BCAS2, ENO2, RGS19, TMEM267, ARPIN, TTC27, CLN3, TOR1A, PPID, FXN, MAK16, SPTLC3, PIGQ, HNRNPUL1, GPR68, MAMLD1, C6orf47, LSG1, ARF6, TOP1MT, TM9SF1, CLPB, RPF1, CCL18, ENDOD1, NFKBIL1, CD101, NUPR1, PBDC1, SLC2A4RG, BLOC1S6, SUOX, FHIP2B, TVP23B, SCRN2, RAB3D, COL9A2, ETF1, SNX16, PUS1, ERF, HES6, PIP5K1A, RBM12, PHYH, KIFC2, CDC23, ARMC7, HCCS, EDN1, MRPS10, SGSH, CRTC1, EIF5, TMTC1, CYTH3, ENTR1, MAPK7, NEK3, RHBDF2, PRMT5, WDR27, GNL3L, SCAMP3, PACS2, URB1, DDX39A, BAMBI, SLC25A22, ABTB1, ARL4A, LMBR1L, GNL2, GTF2F2, TSTD3P, CHKA, STRAP, SLC1A5, HEMK1, C1orf122, SLC37A3, PLEKHM2, LIMD1, ADSS1, SLC7A1, MRC1, SIPA1L2, ZDHHC18, CYSLTR1, MRPS28, CDKL1, LSM14B, TMSB4Y, LARS1, ZMYND19, TMEM69, ASGR2, PGAM5, CERT1, DHDH, E2F3, USP54, ITSN1, NAA40, KDM3A, SLC6A16, NLRP12, TMEM9, FAIM2, COL23A1, ZNF627, TAF1A, TRIM65, ZNF649, RASGRP4, TMEM50B, ECHDC2, PDK2, ALYREF, RCL1, MAN2A2, TTYH2, MAML2, PLEK, RRP7A, MANBA, NR1D2, HNRNPA3, ZNF134, TTC39C, RINT1, SLC12A7, S1PR2, USP15, EIF2B3, MAZ, WDR41, SRF, PWWP2B, GSK3A, DCTN5, RCBTB1, CORO7, HMOX1, MYH3, FAM220A, PUM2, MMP2, MYO5A, GART, HPS4, RAB11FIP5, COPB2, ETHE1, NUS1, GMFB, P3H4, MRPL14, PPP1CB, RIN1, POLR3B, STYX, SLC39A6, PLEKHO1, ZSCAN30, TNFSF12, SLC25A45, C1orf216, INTS14, CENPB, MTERF4, SNX6, KCNMB4, NCKAP5L, KIF16B, LLGL2, NPDC1, ADIRF, EFCAB7, SLTM, TCEA2, MRM1, GNA15, MAF, BAZ1A, TWNK, KCTD11, JRK, IPO5, CHDH, NHERF2, PFDN6, WDR74, H2BC5, BCL9, ATAD3B, KLHDC4, TMBIM1, NUDT4, SLC46A3, MPP1, RNASEK, C2CD2L, KLHDC3, MGAT2, RBM28, KCTD12, TXNL4B, TTLL11, SIT1, FUS, PGBD2, DDX56, ACSF2, RALGPS2, RNF166, MDFIC, RBM5, STEAP1B, SNX5, SPOUT1, RRP15, CD52, BNIP2, ID1, ISOC1, KIF13B, ARFGAP3, FBXL20, RNF4, DNAJC14, CNIH1, AVIL, VMA21, LTV1, ZNF823, CCDC9B, FASTKD5, TAF1D, UMPS, EHMT2, CDYL, ZBTB4, C8orf58, PPP1R10, USP28, PPAT, NUP85, ULK3, GOLT1B, TRMT10C, LYPLAL1, BHLHE41, SNX2, ASAP2, DLG4, CACNA2D4, TMTC2, GAR1, EXOSC9, PAK1IP1, SELPLG, SP140L, NEIL1, CCDC97, AARS1, SF3A2, ZFTRAF1, CFH, RGPD8, KIZ, ZNF768, ADAM17, ABHD8, LSM14A, TMEM185B, ANPEP, CTNNBIP1, IFRD1, TRMT1, RIMS3, RARS1, OPN3, KIAA1549, LRRC8C, SPACA9, NUDT19, PPM1L, SPIN2B, HSD17B4, MED27, TMEM37, COPS2, UBE2G2, PRR5L, UBL3, DLAT, YWHAG, ENTREP3, SLIT1, NDUFV3, MYBBP1A, WIPI2, HOMER3, ZNF117, EIF3M, RXRB, NAE1, NT5C3A, MYBPC3, RAB3IL1, RMDN3, CLEC1A, TRIM4, HADH, SYS1, C1QTNF6, SIGLEC11, EED, TIPE1, MTMR14, CEP57, TECPR1, CTSL, VPS45, CLTCL1, SEH1L, ARMC2, FAM50B, CPPED1, TBC1D16, DDX55, FASTKD3, PIP4K2B, MED7, SNAP29, ECE1, IGIP, INTS8, GRPEL1, GPBP1, CHMP3, DOK2, SLC37A1, MIB2, FAABTP, ASCC2, FHAD1, MTRR, ASB13, S100A8, KCTD5, CCNJ, ZMPSTE24, PADI2, FADD, ATPAF1, HFE, FBXW5, SLCO2B1, PSPC1, PIWIL4, KCTD21, SRPRB, MAD1L1, SNRPB, DYSF, NCOA2, STK38, DNMBP, EXT1, U2AF1L4, TMEM127, C6orf89, STAU1, INO80C, MSR1, ZNF121, COA5, BRD8, FOXRED2, ZBTB45, CDC123, UPF2, ZNF18, EIF2B5, BNIP3L, FLOT2, PLAGL2, SDE2, IFI6, HDGF, RASSF4, SPCS2, TSNARE1, ADAT1, ANXA6, PPM1F, WDR5, GRHL1, GPAT4, HTR2A, DDX54, COQ2, ENPP4, MTERF1, APH1B, LY75, CCAR1, MTDH, PIK3C2B, DDX21, CFAP119, ZNF418, EFHC1, BCL11A, EML4, PECAM1, C1QA, UBE2W, RNF126, SCAMP2, ARHGAP35, BCAS3, SMYD5, MRPL36, FOXP4, ZNF548, BIVM, RPS6KA5, DCAF8, ATF4, STING1, PHF1, MTERF3, ZNF493, ACSS1, RNFT1, S100B, EEF2, KLF13, FADS1, RRM2B, CASKIN2, NR1D1, RPP25, MTHFD2, TIGD7, MLLT10, HHEX, LZTFL1, FOSL1, MFSD2A, WDCP, ZNF185, THBD, LIPA, IMPA1, LTB4R, IGFLR1, TNPO2, P2RY1, TOM1L2, POLR3A, HSP90AB1, ALOX5, TBCCD1, NR2C2AP, NSMCE2, FLI1, PGM1, HELZ, ZMYM2, MSL3, ZNF146, ASPSCR1, EPOP, VPS37C, EOLA2, METTL2A, YIPF6, EPDR1, SLC35F6, ITFG2, SIGLEC16, A2M, PIH1D1, GRPEL2, GPANK1, SECTM1, NFIC, GTPBP2, TRIM58, EPC1, CD2AP, HGH1, GLMP, GPR161, RSRP1, DDX50, ZMYND12, LRP5, DENR, POLR3H, GM2A, SNX12, APBB1, AMMECR1L, CDADC1, ZNF692, TMA16, PCMTD2, SLC25A40, DTX4, CLIC6, ZNF326, PDK3, CDS2, ZNF585B, GLRX2, ZNF253, MXI1, IMP4, SERPINH1, PHTF1, PRMT3, TFAM, ZNF587B, SACM1L, SLC37A2, SSTR2, TYW3, CCNG2, PXK, MILR1, KCNE3, PPP1R9B, AKAP7, JUNB, STIM2, CREB3L4, ENC1, ALPK1, RPUSD1, NOL11, DHX40, ZFP69, TRIM52, TSSC4, ADCY3, RNASE6, TUBE1, YME1L1, SLC40A1, CYFIP1, TUBG2, SLC2A9, CCT8, VAMP5, UFSP2, HNRNPUL2, MARS2, FASTKD4, YY1AP1, KLHL36, FAM199X, FDXR, COQ10B, ATP8B4, TJP1, TEF, AKAP10, LRP3, SCAP, AMMECR1, ATAD2B, SEPTIN6, LYRM7, PIP4P2, TCEANC2, TSPAN15, YPEL1, TMEM129, APOBEC3C, GSTM1, BRIX1, FMO4, TMEM39B, IL17RB, ANGPT4, DLD, TMEM33, REPS2, SIGIRR, TRMT11, CSNK1D, RAB3A, MTMR2, PKD1L1, TRMT2B, ARFGAP2, OGFOD3, CBFB, TAF10, AP4S1, PTPRF, SH3PXD2A, ARAP2, NKIRAS2, ABCE1, ATP6V0D1, APOL2, AHCYL2, MMAA, PRKAR2A, PNP, ZFP36, NCDN, GPRC5B, GLUL, NOP14, HEXD, TBC1D15, CITED2, SORD, TAFA4, GPR153, NFXL1, PLEKHH3, COTL1, STAT5B, NAA25, SPHK1, CFDP1, SIDT1, GP1BA, C1QC, TSR1, PIGF

Column: ADVS-10-2203053-s006.xlsx-Table_S3-Unnamed_5
Caption: RNA sequencing dataset of the discovery cohort, including 47 AMI‐mac and 20 Ctrl‐mac (Table **S4**)  Supporting Information  Click here for additional data file
Genes (444): S100A6, ZCCHC17, WDFY4, ZDHHC12, CUEDC2, OLIG1, LMAN2, NLRC5, ANKRD39, PFDN5, IFT52, GTF2H3, CUTA, DMAP1, VAMP8, BABAM1, EXOSC1, SETD1A, CPT1A, ANAPC1, DHX57, FAM13B, NDUFC2, BCKDK, HADHA, CLUH, PEX11B, OSGEP, NDUFC1, TADA3, APMAP, SFT2D1, TAX1BP3, CAT, HVCN1, NUP98, HSDL2, INTS6, BLCAP, STX8, KDM1B, FRMD4B, VKORC1, LAPTM4A, TSPAN13, POM121, NIT1, MYO19, GINM1, ISCA2, TM2D3, CBY1, PAK2, ADAM12, SCCPDH, ZNF300, PIGS, DDOST, IPO9, RPP25L, KLC1, NFRKB, NOAZFP, REEP5, MAPKBP1, CISD3, CIB1, CD81, TMEM176A, CAMSAP1, JOSD2, EFL1, MPP7, PCBP2, PTDSS2, ITFG1, DCXR, SNRPC, ANK2, UBL7, SEC11A, GNB2, NUDT9, KCTD17, SMARCAD1, AP4E1, CAMLG, RALY, TSPO, PDIK1L, SURF1, TPST2, SHARPIN, NOP53, RUNX2, NEDD8, VSIG10L, FKBP2, FAH, MCCC2, ALDH9A1, FBXO7, SLX4, CNPY3, CTDNEP1, CSK, CYTH2, SELENOF, SUPT16H, NMRK1, TMEM184C, GNA13, INTS2, SMDT1, AGTRAP, IFI27L2, SLC66A2, SERGEF, CHPT1, LHPP, VRK3, CPNE1, BIN1, ANAPC13, PARL, KHSRP, FIBP, HNRNPH2, ATRAID, FEZ2, ARL2, MOSPD3, GSTK1, SF3B3, F11R, PTPMT1, ETFB, TMEM179B, TNPO3, SULT1A1, REX1BD, AAMDC, BLVRB, AGPAT1, CAPRIN1, MAF1, GET3, YPEL5, ACOT13, WDFY1, DDX3X, HSBP1L1, HADHB, CDC27, NDRG1, CYTL1, IST1, PGLS, FLOT1, DPM3, LAMTOR1, KIF3B, USP5, PPDPF, SP4, G6PC3, ZC3HAV1, HTATIP2, SCAND1, LDAF1, KIF2A, RENBP, TP53I13, GEMIN4, GCNT4, SDF4, ZBTB22, POLB, PDK4, NME3, CTSH, PTCD2, FNIP2, TMEM176B, TPGS1, R3HDM1, VTI1B, RHOA, TM9SF2, RNF181, STK35, MYO1C, ZNF430, SLC61A1, SMCO4, FKBP8, RRAS, AP1M1, UBE2R2, ACADVL, PIK3CA, PROSER1, ID2, TMEM242, STARD7, HEATR1, GPKOW, FBXO45, PPIB, CSNK1A1, SMUG1, TMED10, IGSF3, RAB11A, RASL11A, KDELR1, PCGF2, LMTK2, ZDHHC21, SNAPC2, RAB2A, CHMP1A, OCIAD2, RAB23, VWF, SENP1, ZDHHC5, NR1H2, SLC35H1, ACOT8, SUMO3, MRPL43, NUBP1, NBL1, SEC11C, ETFA, IMPA2, GSTM4, HDAC3, GPSM3, MFF, FKTN, ZNF17, RNH1, NDFIP1, SART1, TPBG, VPS28, PDE6D, SNRNP70, SLC12A2, OTUB1, ST14, PPIC, CEP164, MYL6B, ISCU, TAF2, RTN3, AKR1A1, ZNF257, ELOB, MICAL3, TMEM243, CYB5D2, TNFRSF10D, MPND, NAV2, EXTL3, SVBP, PRSS21, TM2D2, TMEM219, FZD6, FAM234A, ZNF428, BLOC1S1, IBA57, HSD17B10, FBXW11, EVA1B, CLEC2B, COMMD7, EIF2D, CASP6, ZRSR2, IPO7, DDX60L, ARHGEF7, RALBP1, FLNB, COPS6, PCOLCE2, SPG21, TRIM5, CCS, TMBIM4, TMED9, ATP5IF1, ALKBH8, FRMD8, FYCO1, ECH1, NECAP2, SCIN, SEC24B, IL6R, TMEM230, RGS10, MGST3, TRAPPC1, ZNF688, PCSK6, SNX3, PAQR3, GPX1, TMEM258, CDC73, EIF3F, VMA22, RPN2, PTGES2, TSEN34, ACTR2, PCBP1, LIN7B, SPR, HIBADH, SLC48A1, AP2M1, EMC4, UBXN1, ADISSP, PALB2, TMED1, SLC35B2, PPP1R12C, DHX36, H2AJ, BAD, SARAF, BRI3, NDUFB10, PIN4, GNAI2, SLC39A3, CDK5RAP1, PEX26, LRPPRC, LAMTOR4, S100A10, NDUFB1, PPP1CC, FKBP1B, SPSB2, ASXL1, ORAI3, ZMAT5, AP2S1, URB2, POLR2E, FBXL14, RNF6, CNST, GPS1, B3GALT4, PGRMC1, MRPL28, SPRING1, RNF114, ZNF28, COPE, ABHD14B, ABHD3, LIMA1, YIF1B, DHX33, METTL21A, DHX9, COMT, GTPBP1, ZDHHC4, LRMDA, HSD17B11, GSTP1, SLC25A32, CETN2, RPN1, PLP2, FLVCR1, TUBGCP4, CYBA, CAPG, RRP1B, PCBD1, EPG5, MIEF1, NMRAL1, AUP1, ALKBH7, MCEMP1, TECR, MAP4K5, PEX39, FBXL15, COX14, NLRC4, GIPC1, TBXAS1, TFPT, C2CD2, NDUFAF1, SMIM7, PMF1, ACAA2, ILF3, CD1D, ASCC3, ANAPC16, SNCAIP, CD300A, CAPNS1, NOP10, RDH11, TMUB1, ACLY, DAG1, BUD23, NBEAL2, GMPR2, ZNHIT1, HCFC1R1, CCDC32, ARHGAP10, TRAF7, CCM2, GUF1, ARF3, TIAM1, ACTR8, ARPC3, STXBP2, MYDGF, ZBTB43
